Paper: PMC7465620
Gene lists read by software from the paper's tables and supplementary files (Rummagene). Names were converted to human gene symbols, whatever the organism studied; row order is not kept.

Column: cancers-12-02037.nxml--Family_Member
Caption: molecule inhibitors, neutralising antibodies, and microRNA (miRNA) mimics, and a summary is given in **Table 1**  Overview of potential S100 inhibitorsTranscription of S100A4S100A4S100A9S100A10S100BS100PS100A7S100A8/S100A9S100A6S100A8S100A16
Genes (18): S100A4, S100A11, S100A9, S100A7, S100P, S100B, S100A2, S100A5, S100A13, S100A1, S100A12, S100Z, S100A8, S100A10, S100A16, S100A6, S100A3, S100A14

Column: cancers-12-02037.nxml--S100_Target
Genes (9): S100B, S100P, S100A8, S100A7, S100A4, S100A10, S100A6, S100A9, S100A16
